Gene lists read by software from the paper's tables and supplementary files (Rummagene). Names were converted to human gene symbols, whatever the organism studied; row order is not kept.

Genes (5): FASN CD36 HMGCR ACLY SCD
Column: life-12-00784.nxml--Target_Protein
Caption: the availability of lipids, thereby accelerating the induction of apoptosis of tumor cells [30] (**Table 2**)  Representative targets of anticancer drugs in lipid metabolic pathwaysACLYACCFASNSCD1CD36HMGCR

Paper: PMC9224822
